Paper: PMC10531193
Source: Rummagene, which extracts columns of genes from supplementary tables. Genes are given as human symbols even where the study used another organism, and not in the table's order.

Column: hc9-7-e0242-s006.xlsx-S5A_patient_vs_control_differ-gene_ID
Genes (176): ABCA10, ABHD17C, ADCY7, AHSA1, AIDA, AKNA, ALDH8A1, AP1S3, APBA2, APOA1, ASIC1, ATPSCKMT, BBLN, BPGM, BTBD8, C18orf32, C19orf53, CACHD1, CAND2, CCDC47, CCDC91, CCL3L3, CD79A, CEACAM6, CEACAM8, CFLAR, CHD1, CHI3L1, CHRM5, CIAO2A, CLEC18B, COLGALT1, CPSF6, CREBRF, DCBLD1, DEFA1, DEFA1B, DEFA3, DENND2B, DNAJB13, DNASE1L2, DOCK4, DPH5, DTWD2, DUSP2, DUSP23, EFCAB12, EIF4EBP2, ELF3, ENY2, ERG, ESPNL, EXOSC10, FBXO24, GABARAPL2, GPRC5C, GPX7, GRIN3A, HFE, HLA-DQB2, HMGA1, HMGN5, IGLL5, IL18RAP, IRF2, ISCA2, ISOC1, ITGA7, JCHAIN, JMJD1C, KAT7, KLHL36, KLRC4, LGALS12, LGI4, LIMCH1, LTBP1, LTF, MAMLD1, MANBA, MAP7D1, MAPK14, MBD2, MBTPS2, MEGF6, MEI1, MMADHC, MPP3, MYCBP2, MYLIP, MYO15B, NDST2, NDUFA6, NDUFAF3, NEFL, NEK11, NFATC4, NLRC3, NOL7, NPEPPS, NR1H2, PAFAH1B2, PBX1, PDCL3, PEX12, PIGC, PIM2, PKN2, PLEKHH1, POLR2M, PPDPF, PROX2, PRRT2, PRTN3, PTPRA, PYM1, RAB11A, RAB1A, RBMX2, RELL1, RNASEH2B, RPL22L1, RPS27L, SEC61G, SEL1L3, SELL, SEMA4G, SERHL2, SH3BGR, SLAIN1, SLC47A1, SLC51A, SLFN13, SMARCA4, SPACA6, SPATA6L, SPDYE16, SRM, SRP72, STK11IP, STK33, STX4, SULT1A2, SYT2, TAF1A, TCF7L1, TDP2, TECTA, TGM1, TMC4, TMEM144, TMEM225B, TMSB15B, TMSB15C, TOMM40, TRIM7, TSLIG3B, TSTD3P, TTC23, TXNDC5, UBE2G1, UBE2J1, USB1, WASHC1, WASHC3, WDR76, XCL1, ZACN, ZC2HC1C, ZCCHC9, ZMYM4, ZNF205, ZNF333, ZNF573, ZNF667, ZNF677

Column: hc9-7-e0242-s006.xlsx-S5C_ATACGWASdifferential_gene-gene_ID
Genes (706): A2M, ABCB9, ABCF2, ABHD11, ABHD16A, ACP6, ACSF2, ACSL5, ADARB1, ADCY7, ADD3, ADGRG3, ADHFE1, AFAP1, AGER, AHRR, AHSA1, AIDA, AIF1, AK9, AKAP6, AKR1C3, ALDH8A1, AMT, ANAPC13, ANAPC4, ANK3, ANKEF1, ANKRD26, ANKRD27, ANKRD36B, ANTXR2, APBA2, APOBEC3G, APOBEC3H, APOM, AQP11, AREG, ARFGAP3, ARHGAP21, ARID1A, ARID4A, ARIH2, ARL17A, ARPC5, ARRDC4, ASIC1, ATF6B, ATP13A4, ATP6V1C2, ATP6V1D, ATP6V1G2, ATP8B3, ATPSCKMT, ATXN2, AVPI1, B4GALT1, BACH2, BAG6, BAK1, BANP, BCAS4, BDH2, BEX5, BLK, BLMH, BNIPL, BRD2, BRD7, BRI3, BTN2A1, BTN2A2, BTN3A1, BTN3A2, C11orf21, C16orf54, C18orf54, C1QTNF6, C2, C2orf92, C4A, C4B, C4BPB, C6orf136, C6orf47, C8orf33, CADM1, CALHM6, CAND2, CAPN12, CARMIL1, CARS2, CASP10, CASP7, CASP8, CASTOR1, CBR1, CCDC122, CCDC146, CCDC152, CCDC154, CCDC167, CCDC24, CCDC57, CCHCR1, CCNB1IP1, CCND1, CCNG2, CCSER2, CD101, CD226, CD28, CD3E, CD52, CDC14A, CDC16, CDC42BPA, CDC7, CDCA7L, CELA1, CEP128, CEP170B, CEP85L, CHAF1A, CHST15, CHURC1, CIPC, CISD2, CLEC18A, CLIC1, CLIC4, CLN8, CLNK, CLOCK, CMTM8, COL5A2, CORO1C, COX14, CPSF6, CSF2RB, CSGALNACT1, CSNK2B, CSRNP2, CTLA4, CTNNAL1, CYLD, CYP21A2, CYP4F12, CYREN, DAPK2, DAXX, DCBLD1, DDAH2, DDR1, DDX39B, DDX51, DENND10, DENND2B, DENND3, DENND5A, DESI1, DHFR, DHX16, DHX32, DHX34, DIXDC1, DMXL2, DNAH11, DNAJB13, DNMT3B, DNPH1, DOCK3, DOCK8, DOK6, DPAGT1, DPH3, DPYSL4, DSP, DST, DXO, DYM, EFCAB12, EFCAB5, EGFL8, EHMT2, EML4, EPHX2, EPM2A, ERP27, ESPNL, ESYT2, ETV7, EXOSC10, EXOSC6, EXOSC7, F11R, FAM107B, FAM43A, FANCA, FARP1, FBXO34, FBXO40, FBXO7, FGFR4, FGL2, FHL1, FHL3, FIG4, FKBP9, FKBPL, FKRP, FLCN, FLNB, FLOT1, FMN1, FN3K, FN3KRP, FNBP1L, FOXRED2, FSBP, GABBR1, GAPVD1, GCC2, GGCX, GID4, GIMAP5, GLA, GM2A, GNMT, GPR18, GPSM3, GPX2, GPX7, GRAMD4, GRB10, GSDMB, GSE1, GSTP1, GTF2H4, GTPBP4, GYG1, H2AC11, H2AC6, H2BC4, H2BC5, H4C8, HAUS4, HCFC2, HDGFL3, HEATR6, HEBP1, HECA, HELLS, HERC2, HFE, HHLA2, HINFP, HIPK2, HLA-A, HLA-B, HLA-C, HLA-DMA, HLA-DMB, HLA-DOB, HLA-DPA1, HLA-DPB1, HLA-DQA1, HLA-DQA2, HLA-DQB1, HLA-DQB2, HLA-DRA, HLA-DRB1, HLA-DRB5, HLA-E, HLA-F, HLA-G, HMGA1, HMGN4, HOXB2, HOXB3, HOXB4, HPCAL4, HSBP1L1, HSD17B8, HSPA1A, HSPA1L, HVCN1, IER3, IFNLR1, IFT74, IK, IKZF1, IL15RA, IL18RAP, IL2RA, INPP4B, IP6K2, IQCB1, ISCA2, ISM1, ITGA2, ITPR3, JAML, KANSL1, KCTD12, KIAA1671, KIFC1, KLF2, KLHL2, KLHL36, KRT1, LACC1, LANCL2, LBH, LCLAT1, LEMD2, LGALS8, LGI4, LIMCH1, LIMD1, LIMK2, LNX2, LRRC37A2, LRRC41, LSG1, LSM2, LST1, LTA, LTB, LTBP1, LY6G5B, LY6G5C, LYNX1, M6PR, MANBA, MAP3K9, MAP7, MAP7D1, MAPDA, MAPK14, MARCHF1, MAST4, MASTL, MBOAT4, MDC1, MED8, MEI1, METTL18, METTL27, MGAT5, MGST2, MICA, MICB, MICU1, MINDY2, MLLT11, MPHOSPH9, MPIG6B, MPP2, MPZL2, MPZL3, MRM2, MRPS18B, MRPS6, MSH3, MSH5, MSL3, MT1X, MTOR, MTSS1, MUL1, MYO10, MYO7B, NAAA, NAGA, NBEAL1, NBPF1, NCF2, NCF4, NCR3, NDUFV3, NEK1, NEK11, NELL2, NEU1, NFATC4, NFKB1, NFKBIL1, NHSL1, NICN1, NIPAL4, NLE1, NMB, NME7, NMI, NMNAT3, NOD2, NOL7, NPHP4, NPIPB12, NPIPB13, NQO2, NSUN6, NT5DC2, NTN5, NTPCR, NUCB2, NUDT2, NUDT6, NUP42, NUTM2B, NUTM2G, OR13A1, ORMDL3, OSBPL3, OXNAD1, PAM, PARP15, PARP2, PARVB, PBDC1, PBRM1, PBX2, PCK2, PDCL3, PDE5A, PDGFB, PDIA6, PDZD4, PEAK1, PEX5, PEX6, PGBD1, PHC1, PHEX, PIGC, PIGP, PIK3IP1, PIK3R4, PILRA, PILRB, PITPNC1, PLEC, PLEK, PLEKHA1, PLEKHH2, PLK1, PODN, POGLUT3, POLDIP3, POLH, POLR1A, POLR1H, POP4, POU5F1, POU6F1, PPCDC, PPFIA1, PPP1R10, PPP1R18, PPT2, PREX1, PRF1, PRG2, PRKCA, PRKCH, PRKDC, PRMT5, PRMT7, PROZ, PRR3, PRR4, PRRC2A, PRRT1, PRSS16, PSENEN, PSMB8, PSMB9, PTCH1, PTGFRN, PTPRF, PUS10, PUS7, PWP1, PXYLP1, PYROXD1, QRICH1, RAB15, RAD51C, RAD51D, RAD54B, RALGPS1, RAPGEF3, RASGRF2, RBIS, RBM11, RBM43, RBM6, REEP4, RETREG1, RFTN1, RGCC, RGS5, RHD, RHOB, RMI2, RNASET2, RNF112, RNF157, RNF187, RPL9, RPP21, RPS18, RPS26, RPS27L, RPS6KL1, S100A1, S100A13, SACM1L, SCAMP5, SCAPER, SDHAF3, SDSL, SEC31B, SEL1L3, SEMA4G, SERPINB1, SERPINB6, SETD9, SF3A3, SFTPD, SHISAL2A, SIK2, SIRAL2, SIRT4, SKAP1, SKIC2, SLC1A4, SLC22A5, SLC25A24, SLC25A29, SLC26A6, SLC2A6, SLC36A1, SLC37A3, SLC51A, SLC7A6, SLCO3A1, SLFN13, SMAD3, SMDT1, SMPD2, SMS, SNAPC5, SNTB2, SNX19, SNX20, SNX9, SPATA6L, SPATS2L, SPECC1, SPIRE2, SPMIP8, SPRY1, SPTBN1, SRR, ST6GALNAC1, STAG3, STAP1, STK24, STK26, STK33, STK38, STN1, STON1, STRADB, STX18, SULT1A2, SYNE3, SYNGR3, SYPL1, SYT2, SYTL3, TAF1A, TAP2, TAPBP, TAS2R20, TATDN3, TBCD, TCF19, TCF7L1, TDP2, TECTA, TGFBRAP1, TGM1, THEM4, THNSL2, TJP3, TLR10, TMA16, TMA7, TMC4, TMEM116, TMEM120A, TMEM204, TMEM225B, TMEM245, TMEM273, TMEM41B, TMEM97, TMOD2, TMPRSS3, TMSB15B, TNFSF10, TOMM34, TP53INP1, TPCN2, TPD52, TPPP, TRAF3, TREX1, TRIM26, TRIM27, TRIM35, TRIM39, TRIM58, TRIM7, TRIP4, TSHR, TSNARE1, TSPAN3, TSPAN32, TTC13, TTC21A, TTC23, TTC24, TTC3, TTC34, TTC5, TTL, TXNDC15, TXNDC5, UBA7, UBASH3A, UBE2J1, UNC45B, UNC50, UPB1, UPF3A, UQCC2, USB1, USP4, USP53, UTP11, UTS2, UVSSA, VAMP5, VARS1, VARS2, VASH1, VEGFB, VXN, WDR46, WDR5, WDR89, WHR1, XBP1, XPNPEP1, XPO5, YPEL1, YWHAH, ZBTB9, ZCCHC2, ZFAND1, ZFHX3, ZFP28, ZFP57, ZFP82, ZGRF1, ZKSCAN8, ZMYND10, ZNF100, ZNF184, ZNF205, ZNF211, ZNF322, ZNF337, ZNF365, ZNF391, ZNF417, ZNF419, ZNF429, ZNF566, ZNF573, ZNF586, ZNF587, ZNF589, ZNF605, ZNF677, ZNF678, ZNF85, ZSCAN16, ZSCAN25, ZSCAN26, ZSCAN29, ZSCAN9

Column: hc9-7-e0242-s006.xlsx-S5C_ATACGWASdifferential_gene-gene_name
Genes (705): A2M, ABCB9, ABCF2, ABHD11, ABHD16A, ACP6, ACSF2, ACSL5, ADARB1, ADCY7, ADD3, ADGRG3, ADHFE1, AFAP1, AGER, AHRR, AHSA1, AIDA, AIF1, AK9, AKAP6, AKR1C3, ALDH8A1, AMT, ANAPC13, ANAPC4, ANK3, ANKEF1, ANKRD26, ANKRD27, ANKRD36B, ANTXR2, APBA2, APOBEC3G, APOBEC3H, APOM, AQP11, AREG, ARFGAP3, ARHGAP21, ARID1A, ARID4A, ARIH2, ARL17A, ARPC5, ARRDC4, ASIC1, ATF6B, ATP13A4, ATP6V1C2, ATP6V1D, ATP6V1G2, ATP8B3, ATPSCKMT, ATXN2, AVPI1, B4GALT1, BACH2, BAG6, BAK1, BANP, BCAS4, BDH2, BEX5, BLK, BLMH, BNIPL, BRD2, BRD7, BRI3, BTN2A1, BTN2A2, BTN3A1, BTN3A2, C11orf21, C16orf54, C18orf54, C1QTNF6, C2, C2orf92, C4A, C4B, C4BPB, C6orf136, C6orf47, C8orf33, CADM1, CALHM6, CAND2, CAPN12, CARMIL1, CARS2, CASP10, CASP7, CASP8, CASTOR1, CBR1, CCDC122, CCDC146, CCDC152, CCDC154, CCDC167, CCDC24, CCDC57, CCHCR1, CCNB1IP1, CCND1, CCNG2, CCSER2, CD101, CD226, CD28, CD3E, CD52, CDC14A, CDC16, CDC42BPA, CDC7, CDCA7L, CELA1, CEP128, CEP170B, CEP85L, CHAF1A, CHST15, CHURC1, CIPC, CISD2, CLEC18A, CLIC1, CLIC4, CLN8, CLNK, CLOCK, CMTM8, COL5A2, CORO1C, COX14, CPSF6, CSF2RB, CSGALNACT1, CSNK2B, CSRNP2, CTLA4, CTNNAL1, CYLD, CYP21A2, CYP4F12, CYREN, DAPK2, DAXX, DCBLD1, DDAH2, DDR1, DDX39B, DDX51, DENND10, DENND2B, DENND3, DENND5A, DESI1, DHFR, DHX16, DHX32, DHX34, DIXDC1, DMXL2, DNAH11, DNAJB13, DNMT3B, DNPH1, DOCK3, DOCK8, DOK6, DPAGT1, DPH3, DPYSL4, DSP, DST, DXO, DYM, EFCAB12, EFCAB5, EGFL8, EHMT2, EML4, EPHX2, EPM2A, ERP27, ESPNL, ESYT2, ETV7, EXOSC10, EXOSC6, EXOSC7, F11R, FAM107B, FAM43A, FANCA, FARP1, FBXO34, FBXO40, FBXO7, FGFR4, FGL2, FHL1, FHL3, FIG4, FKBP9, FKBPL, FKRP, FLCN, FLNB, FLOT1, FMN1, FN3K, FN3KRP, FNBP1L, FOXRED2, FSBP, GABBR1, GAPVD1, GCC2, GGCX, GID4, GIMAP5, GLA, GM2A, GNMT, GPR18, GPSM3, GPX2, GPX7, GRAMD4, GRB10, GSDMB, GSE1, GSTP1, GTF2H4, GTPBP4, GYG1, H2AC11, H2AC6, H2BC5, H4C8, HAUS4, HCFC2, HDGFL3, HEATR6, HEBP1, HECA, HELLS, HERC2, HFE, HHLA2, HINFP, HIPK2, HLA-A, HLA-B, HLA-C, HLA-DMA, HLA-DMB, HLA-DOB, HLA-DPA1, HLA-DPB1, HLA-DQA1, HLA-DQA2, HLA-DQB1, HLA-DQB2, HLA-DRA, HLA-DRB1, HLA-DRB5, HLA-E, HLA-F, HLA-G, HMGA1, HMGN4, HOXB2, HOXB3, HOXB4, HPCAL4, HSBP1L1, HSD17B8, HSPA1A, HSPA1L, HVCN1, IER3, IFNLR1, IFT74, IK, IKZF1, IL15RA, IL18RAP, IL2RA, INPP4B, IP6K2, IQCB1, ISCA2, ISM1, ITGA2, ITPR3, JAML, KANSL1, KCTD12, KIAA1671, KIFC1, KLF2, KLHL2, KLHL36, KRT1, LACC1, LANCL2, LBH, LCLAT1, LEMD2, LGALS8, LGI4, LIMCH1, LIMD1, LIMK2, LNX2, LRRC37A2, LRRC41, LSG1, LSM2, LST1, LTA, LTB, LTBP1, LY6G5B, LY6G5C, LYNX1, M6PR, MANBA, MAP3K9, MAP7, MAP7D1, MAPDA, MAPK14, MAST4, MASTL, MBOAT4, MDC1, MED8, MEI1, METTL18, METTL27, MGAT5, MGST2, MICA, MICB, MICU1, MINDY2, MLLT11, MPHOSPH9, MPIG6B, MPP2, MPZL2, MPZL3, MRM2, MRPS18B, MRPS6, MSH3, MSH5, MSL3, MT1X, MTOR, MTSS1, MUL1, MYO10, MYO7B, NAAA, NAGA, NBEAL1, NBL1, NBPF1, NCF2, NCF4, NCR3, NDUFV3, NEK1, NEK11, NELL2, NEU1, NFATC4, NFKB1, NFKBIL1, NHSL1, NICN1, NIPAL4, NLE1, NMB, NME7, NMI, NMNAT3, NOD2, NOL7, NPHP4, NPIPB12, NPIPB13, NQO2, NSUN6, NT5DC2, NTN5, NTPCR, NUCB2, NUDT2, NUDT6, NUP42, NUTM2B, NUTM2G, OR13A1, ORMDL3, OSBPL3, OXNAD1, PAM, PARP15, PARP2, PARVB, PBDC1, PBRM1, PBX2, PCK2, PDCL3, PDE5A, PDGFB, PDIA6, PDZD4, PEAK1, PEX5, PEX6, PGBD1, PHC1, PHEX, PIGC, PIGP, PIK3IP1, PIK3R4, PILRA, PILRB, PITPNC1, PLEC, PLEK, PLEKHA1, PLEKHH2, PLK1, PODN, POGLUT3, POLDIP3, POLH, POLR1A, POLR1H, POP4, POU5F1, PPCDC, PPFIA1, PPP1R10, PPP1R18, PPT2, PREX1, PRF1, PRG2, PRKCA, PRKCH, PRKDC, PRMT5, PRMT7, PROZ, PRR3, PRR4, PRRC2A, PRRT1, PRSS16, PSENEN, PSMB8, PSMB9, PTCH1, PTGFRN, PTPRF, PUS10, PUS7, PWP1, PXYLP1, PYROXD1, QRICH1, RAB15, RAD51C, RAD51D, RAD54B, RALGPS1, RAPGEF3, RASGRF2, RBIS, RBM11, RBM43, RBM6, REEP4, RETREG1, RFTN1, RGCC, RGS5, RHD, RHOB, RMI2, RNASET2, RNF112, RNF157, RNF187, RPL9, RPP21, RPS18, RPS26, RPS27L, RPS6KL1, S100A1, S100A13, SACM1L, SCAMP5, SCAPER, SDHAF3, SDSL, SEC31B, SEL1L3, SEMA4G, SERPINB1, SERPINB6, SETD9, SF3A3, SFTPD, SHISAL2A, SIK2, SIRAL2, SIRT4, SKAP1, SKIC2, SLC1A4, SLC22A5, SLC25A24, SLC25A29, SLC26A6, SLC2A6, SLC36A1, SLC37A3, SLC51A, SLC7A6, SLCO3A1, SLFN13, SMAD3, SMDT1, SMPD2, SMS, SNAPC5, SNTB2, SNX19, SNX20, SNX9, SPATA6L, SPATS2L, SPECC1, SPIRE2, SPMIP8, SPRY1, SPTBN1, SRR, ST6GALNAC1, STAG3, STAP1, STK24, STK26, STK33, STK38, STN1, STON1, STRADB, STX18, SULT1A2, SYNE3, SYNGR3, SYPL1, SYT2, SYTL3, TAF1A, TAP2, TAPBP, TAS2R14, TAS2R20, TATDN3, TBCD, TCF19, TCF7L1, TDP2, TECTA, TGFBRAP1, TGM1, THEM4, THNSL2, TJP3, TLR10, TMA16, TMA7, TMC4, TMEM116, TMEM120A, TMEM204, TMEM225B, TMEM245, TMEM273, TMEM41B, TMEM97, TMOD2, TMPRSS3, TMSB15B, TNFSF10, TOMM34, TP53INP1, TPCN2, TPD52, TPPP, TRAF3, TREX1, TRIM26, TRIM27, TRIM35, TRIM39, TRIM58, TRIM7, TRIP4, TSHR, TSNARE1, TSPAN3, TSPAN32, TTC13, TTC21A, TTC23, TTC24, TTC3, TTC34, TTC5, TTL, TXNDC15, TXNDC5, UBA7, UBASH3A, UBE2J1, UNC45B, UNC50, UPB1, UPF3A, UQCC2, USB1, USP4, USP53, UTP11, UTS2, UVSSA, VAMP5, VARS1, VARS2, VASH1, VEGFB, VXN, WDR46, WDR5, WDR89, WHR1, XBP1, XPNPEP1, XPO5, YPEL1, YWHAH, ZBTB9, ZCCHC2, ZFAND1, ZFHX3, ZFP28, ZFP57, ZFP82, ZGRF1, ZKSCAN8, ZMYND10, ZNF100, ZNF184, ZNF205, ZNF211, ZNF322, ZNF337, ZNF365, ZNF391, ZNF417, ZNF419, ZNF429, ZNF566, ZNF573, ZNF586, ZNF587, ZNF589, ZNF605, ZNF677, ZNF678, ZNF85, ZSCAN16, ZSCAN25, ZSCAN26, ZSCAN29, ZSCAN9

Column: hc9-7-e0242-s001.xlsx-S1A_all_PSC_loci-notable_gene
Genes (27): ABI3, BACH2, BCL2A1, BCL2L11, CCDC88B, CD226, CD28, CLEC16A, CLNK, ETS2, FOXO1, FOXP1, FUT2, IL2, IL2RA, INPP5A, MANBA, MME, MMEL1, MST1, PRKD2, SGSM1, SH2B3, SIK2, TANGO6, TNFAIP3, UBASH3A

Column: hc9-7-e0242-s001.xlsx-S1D_deleterious_SIFT_annotatio-gene
Genes (8): AMT, APEH, BCL2A1, BCL2L11, CFAP46, FUT2, MST1, UBASH3A

Column: hc9-7-e0242-s001.xlsx-S1E_all_exonic_variants-deleteriously_impacted_genes
Genes (5): BCL2A1, BCL2L11, CFAP46, FUT2, UBASH3A
